Gene lists read by software from the paper's tables and supplementary files (Rummagene). Names were converted to human gene symbols, whatever the organism studied; row order is not kept.

Genes (18): PRDX1, SLCO5A1, MARCKS, EOMES, TMSB4X, TENM4, ELAVL2, ELAVL4, PGAP1, NHLH1, FYN, EZR, NFIA, CECR2, IGFBPL1, HES6, FOXN2, CACNA2D1
Column: develop-153-205457-s1.pdf-1-IPC

Genes (15): SNTG1, DCX, PDZRN3, ERBB4, PTGDR, ENOX1, NRXN3, SLAIN1, DCLK2, GAD2, CCSER1, ATRNL1, SOX4, DLX5, CCDC88B
Column: develop-153-205457-s1.pdf-1-Inhibitor

Genes (17): RRM2, KNL1, SMC4, HMGB1, DEK, NUSAP1, EZH2, TMPO, HMGB2, LMNB1, TUBA1B, DIAPH3, SMC2, CENPU, HMGN2, ATAD2, CENPF
Column: develop-153-205457-s1.pdf-1-Inhibitory

Genes (15): PARD3B, ID4, GULP1, SFRP1, CREB5, NPAS3, GLI3, KIAA1217, SLC1A3, DACH1, COL4A5, VIM, IQGAP2, TTYH1, DOK5
Column: develop-153-205457-s1.pdf-1-RGP

Genes (17): HDAC9, LINGO2, SOX5, DACH1, CTNND2, ZFPM2, H1-3, KAZN, PTPRD, OPCML, LRRTM4, CENPF, FOXG1, NFIA, H1-5, CNTNAP1, THSD7A
Column: develop-153-205457-s1.pdf-1-Unknow

Genes (83): FRMD4B, NEUROD2, NFASC, RBFOX3, CAMK4, GNAI1, FEZF2, BHLHE22, NEUROD6, DAB1, TENM3, EPB41L3, B3GAT1, ABHD6, LIMCH1, MYO5B, PDE1A, NYAP2, GAREM1, RAI14, CNR1, CACNA1A, DCC, ABRACL, KCNQ3, TMEM163, SLC17A7, SH3GL2, LIN7A, ST18, DLGAP1, SPIRE1, SESN3, SLA, FAT4, SLC24A2, NEO1, CYRIA, MGLL, SLIT1, ZBTB18, PRDM8, MCTP1, HYCC1, CTTNBP2, SYNDIG1, EMX1, CDHR3, CSRP2, PRDX1, VRK1, PTPRZ1, SOX5, NFIA, TRMT9B, NFIX, NSMF, THSD7A, OCA2, PLXDC2, EML1, CLVS1, PLPPR1, ADAMTS3, TBR1, SSTR2, NRN1, CACNA2D1, SLC4A10, ID2, CECR2, NFIB, SDK1, DOK6, ZFPM2, TSPAN18, EPHA5, ST3GAL1, PDGFC, NTRK3, KCNT2, NELL2, FSTL5
Column: develop-153-205457-TableS7.xlsx-Table_S7-gene

Genes (40): GAS2L3, FGD3, CSMD3, PID1, ARX, SNTG1, LHFPL6, SYNPR, TSHZ1, ZNF385D, PCDH7, DLX1, WLS, GAD1, GAD2, NRXN3, PBX3, DLX2, MAPK10, FOXP2, BTG1, DCLK2, SP9, DLX5, SIPA1L2, TIAM1, ENOX1, CNTN4, PDZRN3, GLRA2, PLS3, ERBB4, SLAIN1, DLX6, PDZRN4, NAV3, ADGRL3, FRY, PDE4D, CCSER1
Column: develop-153-205457-TableS8.xlsx-Tavle_S8-gene

Paper: PMC13816521
